Paper: PMC12721125 (part 160 of 164)
Source: Rummagene, which extracts columns of genes from supplementary tables. Genes are given as human symbols even where the study used another organism, and not in the table's order.

Column: peerj-13-20467-s006.xlsx-c5_go_v2023_2_Hs_symbols-Unnamed_1824
Genes (10): WFS1, UGT1A8, ZNF71, TTN, UBXN1, TREM2, ZNF300, XCR1, ZMYND11, TOP1

Column: peerj-13-20467-s006.xlsx-c5_go_v2023_2_Hs_symbols-Unnamed_1825
Genes (10): ZNF304, XIAP, TUBA1A, ZNF16, TRIAP1, ZNF710, TOP2A, UGT1A9, WIPI1, UBXN10

Column: peerj-13-20467-s006.xlsx-c5_go_v2023_2_Hs_symbols-Unnamed_1826
Genes (10): ZNF711, UBXN4, TOP2B, TRIB3, TUBG1, UGT2A1, ZNF207, WIPI2, ZNF318, XRCC5

Column: peerj-13-20467-s006.xlsx-c5_go_v2023_2_Hs_symbols-Unnamed_1827
Genes (10): TWIST1, ZNF319, ZNF268, UGT2A2, WTIP, UBXN6, ZNF713, TOR1A, TRIM2, XRCC6

Column: peerj-13-20467-s006.xlsx-c5_go_v2023_2_Hs_symbols-Unnamed_1828
Genes (10): UGT2A3, ZNF318, YES1, TOR1B, ZNF335, XRN1, UBAP2, TRIM24, UBXN8, ZNF714

Column: peerj-13-20467-s006.xlsx-c5_go_v2023_2_Hs_symbols-Unnamed_1829
Genes (10): UBAP2L, XXYLT1, ZNF33A, ZNF716, ZNF324, UGT2B10, TOR2A, YTHDF2, UCHL5, TRIM32

Column: peerj-13-20467-s006.xlsx-c5_go_v2023_2_Hs_symbols-Unnamed_1830
Genes (10): YTHDF3, UGT2B11, UBE2A, ZNF33B, TRIM35, ZNF717, ZNF503, UCN3, TOR3A, XYLT1

Column: peerj-13-20467-s006.xlsx-c5_go_v2023_2_Hs_symbols-Unnamed_1831
Genes (10): XYLT2, ZNF541, TOR4A, TRIM39, ZNF341, UCP1, UBE2B, YWHAZ, ZNF718, UGT2B15

Column: peerj-13-20467-s006.xlsx-c5_go_v2023_2_Hs_symbols-Unnamed_1832
Genes (10): ZNF721, TP53I3, ZNF345, UCP2, UGT2B17, ZAP70, YARS1, TRIM69, ZNF655, UBE2I

Column: peerj-13-20467-s006.xlsx-c5_go_v2023_2_Hs_symbols-Unnamed_1833
Genes (10): UGT2B28, TRPC5, ZBP1, UBP1, ZNF703, UFC1, TP53RK, ZNF722, YARS2, ZNF384

Column: peerj-13-20467-s006.xlsx-c5_go_v2023_2_Hs_symbols-Unnamed_1834
Genes (10): ZNF723, ZNF830, UFD1, ZNF395, TPK1, YBX1, UGT2B4, TRPV1, ZBTB1, UBQLN4

Column: peerj-13-20467-s006.xlsx-c5_go_v2023_2_Hs_symbols-Unnamed_1835
Genes (10): UFL1, YBX2, TRRAP, TRAP1, UBR2, ZNF398, ZC3H12A, UGT2B7, ZNF724, ZNRD2

Column: peerj-13-20467-s006.xlsx-c5_go_v2023_2_Hs_symbols-Unnamed_1836
Genes (10): ZC3HAV1, TSC2, UFM1, UMPS, YBX3, ZNF407, ZNF726, TREX1, UCHL5, ZNRF4

Column: peerj-13-20467-s006.xlsx-c5_go_v2023_2_Hs_symbols-Unnamed_1837
Genes (10): ZNF727, UNG, UGGT1, UFL1, ZCCHC3, ZPR1, TRIB1, YTHDF1, TSC22D1, ZNF410

Column: peerj-13-20467-s006.xlsx-c5_go_v2023_2_Hs_symbols-Unnamed_1838
Genes (10): UHRF1, UPB1, ZDHHC1, ZNF423, TRIB3, ZNF728, YTHDF2, TSC22D3, ZSCAN21, UGGT2

Column: peerj-13-20467-s006.xlsx-c5_go_v2023_2_Hs_symbols-Unnamed_1839
Genes (10): UHRF1, ZDHHC11, ZNF43, YTHDF3, TSLP, ZW10, ZNF729, UHRF2, UPP1, TRIM23

Column: peerj-13-20467-s006.xlsx-c5_go_v2023_2_Hs_symbols-Unnamed_1840
Genes (9): UPP2, ZNF730, TSPO, ZNF445, ZDHHC12, ZWILCH, UIMC1, TRIO, ZAR1

Column: peerj-13-20467-s006.xlsx-c5_go_v2023_2_Hs_symbols-Unnamed_1841
Genes (10): UPRT, ZWINT, ZNF462, ZDHHC18, ULK1, TUBA1A, UNCX, ZNF732, TRIP13, ZAR1L

Column: peerj-13-20467-s006.xlsx-c5_go_v2023_2_Hs_symbols-Unnamed_1842
Genes (10): UPF1, UQCC3, TWIST1, ZNF735, ULK3, ZZZ3, TRIT1, ZNF473, ZDHHC5, ZC3H12A

Column: peerj-13-20467-s006.xlsx-c5_go_v2023_2_Hs_symbols-Unnamed_1843
Genes (9): TRMU, ZNF736, ZEB2, USF1, TWIST2, ULK4, ZNF48, URAD, ZC3H12D

Column: peerj-13-20467-s006.xlsx-c5_go_v2023_2_Hs_symbols-Unnamed_1844
Genes (9): ZFP36, UROC1, TRNT1, TXNDC12, UMOD, ZNF484, USF2, ZNF737, ZC3H15

Column: peerj-13-20467-s006.xlsx-c5_go_v2023_2_Hs_symbols-Unnamed_1845
Genes (9): UROS, TXNDC5, UNC5CL, USP11, ZCCHC13, ZNF74, ZG16, TRPM4, ZNF485

Column: peerj-13-20467-s006.xlsx-c5_go_v2023_2_Hs_symbols-Unnamed_1846
Genes (9): TRPM6, ZNF740, UNG, USP22, TXNIP, ZMPSTE24, ZCCHC4, USP7, ZNF493

Column: peerj-13-20467-s006.xlsx-c5_go_v2023_2_Hs_symbols-Unnamed_1847
Genes (9): UPF1, ZDHHC1, TYRO3, ZNF496, UST, ZNF746, USP3, ZMYND11, TRPM7

Column: peerj-13-20467-s006.xlsx-c5_go_v2023_2_Hs_symbols-Unnamed_1848
Genes (9): ZNF148, UPP1, ZNF749, UBB, UXS1, ZNF507, ZDHHC11, USP44, TRPV1

Column: peerj-13-20467-s006.xlsx-c5_go_v2023_2_Hs_symbols-Unnamed_1849
Genes (9): USP1, ZNF750, USP51, TRPV4, VARS1, ZDHHC11B, ZNF175, ZNF513, UBD

Column: peerj-13-20467-s006.xlsx-c5_go_v2023_2_Hs_symbols-Unnamed_1850
Genes (9): USP7, ZDHHC12, UBE2B, TSR1, ZNF75A, USP10, ZNF580, VARS2, ZNF516

Column: peerj-13-20467-s006.xlsx-c5_go_v2023_2_Hs_symbols-Unnamed_1851
Genes (8): TSSK1B, VCP, ZDHHC13, UBE2D3, ZNF683, ZNF521, UTP4, USP13

Column: peerj-13-20467-s006.xlsx-c5_go_v2023_2_Hs_symbols-Unnamed_1852
Genes (9): TSSK2, VDAC1, UBE2M, USP14, UTP6, ZDHHC14, ZNF541, ZNFX1, ZNF75D

Column: peerj-13-20467-s006.xlsx-c5_go_v2023_2_Hs_symbols-Unnamed_1853
Genes (9): ZDHHC15, ZNRF1, USP15, UVRAG, UBE2Z, ZNF544, ZNF76, VKORC1, TSSK3

Column: peerj-13-20467-s006.xlsx-c5_go_v2023_2_Hs_symbols-Unnamed_1854
Genes (9): UBE4B, ZNRF4, USP16, ZDHHC16, VKORC1L1, TSSK4, ZNF574, ZNF761, UVSSA

Column: peerj-13-20467-s006.xlsx-c5_go_v2023_2_Hs_symbols-Unnamed_1855
Genes (9): VLDLR, ZDHHC17, ZNF763, TSSK6, UBQLN1, VAX1, USP19, ZNF580, ZP3

Column: peerj-13-20467-s006.xlsx-c5_go_v2023_2_Hs_symbols-Unnamed_1856
Genes (9): USP22, ZNF764, VNN1, TTBK1, ZNF585A, VAX2, ZYX, ZDHHC18, UCN

Column: peerj-13-20467-s006.xlsx-c5_go_v2023_2_Hs_symbols-Unnamed_1857
Genes (8): ZNF585B, VNN2, ZNF765, TTBK2, USP25, UCP2, VCP, ZDHHC19

Column: peerj-13-20467-s006.xlsx-c5_go_v2023_2_Hs_symbols-Unnamed_1858
Genes (8): USP28, TTF2, VPS9D1, ZNF766, UFL1, ZDHHC2, ZNF593, VDR

Column: peerj-13-20467-s006.xlsx-c5_go_v2023_2_Hs_symbols-Unnamed_1859
Genes (8): ZNF594, UFM1, USP3, TTK, ZNF768, WARS1, VENTX, ZDHHC20

Column: peerj-13-20467-s006.xlsx-c5_go_v2023_2_Hs_symbols-Unnamed_1860
Genes (8): UMOD, ZDHHC21, TTL, VPS72, ZNF597, USP33, ZNF77, WARS2

Column: peerj-13-20467-s006.xlsx-c5_go_v2023_2_Hs_symbols-Unnamed_1861
Genes (8): WDR5, TTLL1, VRTN, ZDHHC22, ZNF770, USP43, UMODL1, ZNF600

Column: peerj-13-20467-s006.xlsx-c5_go_v2023_2_Hs_symbols-Unnamed_1862
Genes (8): ZNF606, TTLL10, USP44, WDTC1, ZDHHC23, UNC13B, ZNF771, VSX1

Column: peerj-13-20467-s006.xlsx-c5_go_v2023_2_Hs_symbols-Unnamed_1863
Genes (8): ZNF772, VSX2, WNT4, USP45, ZNF609, UNC5A, ZDHHC24, TTLL11

Column: peerj-13-20467-s006.xlsx-c5_go_v2023_2_Hs_symbols-Unnamed_1864
Genes (8): XBP1, UNC5B, TTLL12, ZNF773, ZDHHC3, WAPL, ZNF615, USP47

Column: peerj-13-20467-s006.xlsx-c5_go_v2023_2_Hs_symbols-Unnamed_1865
Genes (8): USP51, WAS, ZNF774, UNC5C, TTLL13, XDH, ZNF629, ZDHHC4

Column: peerj-13-20467-s006.xlsx-c5_go_v2023_2_Hs_symbols-Unnamed_1866
Genes (8): ZDHHC5, ZNF639, TTLL2, ZNF775, XYLB, WBP2, USP7, UNC5D

Column: peerj-13-20467-s006.xlsx-c5_go_v2023_2_Hs_symbols-Unnamed_1867
Genes (8): ZNF658, ZNF776, TTLL3, WDHD1, UVRAG, YARS1, ZDHHC6, UNG

Column: peerj-13-20467-s006.xlsx-c5_go_v2023_2_Hs_symbols-Unnamed_1868
Genes (7): UVSSA, WDR4, ZDHHC7, URI1, YARS2, ZNF777, TTLL4

Column: peerj-13-20467-s006.xlsx-c5_go_v2023_2_Hs_symbols-Unnamed_1869
Genes (8): TTLL5, ZNF778, USP15, WDR43, ZNF668, VAPB, ZBTB20, ZDHHC8

Column: peerj-13-20467-s006.xlsx-c5_go_v2023_2_Hs_symbols-Unnamed_1870
Genes (8): ZBTB7A, ZNF71, USP17L1, ZDHHC9, TTLL6, WDR5, ZNF780A, VASH1

Column: peerj-13-20467-s006.xlsx-c5_go_v2023_2_Hs_symbols-Unnamed_1871
Genes (8): ZMPSTE24, USP17L10, WDR70, ZFP36, TTLL7, VASN, ZNF711, ZNF780B

Column: peerj-13-20467-s006.xlsx-c5_go_v2023_2_Hs_symbols-Unnamed_1872
Genes (7): VAV3, WDR76, ZFP36L1, USP17L11, ZNF692, TTLL8, ZNF717

Column: peerj-13-20467-s006.xlsx-c5_go_v2023_2_Hs_symbols-Unnamed_1873
Genes (7): ZNF782, TTLL9, VCP, USP17L12, ZFP36L2, ZNF721, WDR82

Column: peerj-13-20467-s006.xlsx-c5_go_v2023_2_Hs_symbols-Unnamed_1874
Genes (7): ZNF729, TTN, ZNF783, WRAP53, ZNF385A, VCPIP1, USP17L13

Column: peerj-13-20467-s006.xlsx-c5_go_v2023_2_Hs_symbols-Unnamed_1875
Genes (7): ZNF540, ZNF784, VDAC1, TUBA1A, USP17L15, WRN, ZNF746

Column: peerj-13-20467-s006.xlsx-c5_go_v2023_2_Hs_symbols-Unnamed_1876
Genes (7): WRNIP1, USP17L17, ZNF750, VEGFA, ZNF785, TUBA1B, ZNF598

Column: peerj-13-20467-s006.xlsx-c5_go_v2023_2_Hs_symbols-Unnamed_1877
Genes (6): USP17L18, ZNF706, ZNF786, VHL, TUBA1C, ZNF76

Column: peerj-13-20467-s006.xlsx-c5_go_v2023_2_Hs_symbols-Unnamed_1878
Genes (6): ZNF787, XNDC1N, VKORC1L1, TUBA3C, USP17L19, ZNF770

Column: peerj-13-20467-s006.xlsx-c5_go_v2023_2_Hs_symbols-Unnamed_1879
Genes (6): VPS13C, ZNF789, ZNF780B, XPC, USP17L2, TUBA3D

Column: peerj-13-20467-s006.xlsx-c5_go_v2023_2_Hs_symbols-Unnamed_1880
Genes (6): VPS41, XPO1, USP17L20, ZNF79, ZNF782, TUBA3E

Column: peerj-13-20467-s006.xlsx-c5_go_v2023_2_Hs_symbols-Unnamed_1881
Genes (6): ZNF784, USP17L21, TUBA4A, XRCC1, ZNF790, VPS72

Column: peerj-13-20467-s006.xlsx-c5_go_v2023_2_Hs_symbols-Unnamed_1882
Genes (6): ZNF791, USP17L22, XRCC2, VRK1, ZNF786, TUBA4B

Column: peerj-13-20467-s006.xlsx-c5_go_v2023_2_Hs_symbols-Unnamed_1883
Genes (6): VRK2, XRCC3, USP17L24, ZNF808, TUBA8, ZNF792

Column: peerj-13-20467-s006.xlsx-c5_go_v2023_2_Hs_symbols-Unnamed_1884
Genes (6): ZNF793, XRCC4, TUBAL3, WAC, ZNF814, USP17L3

Column: peerj-13-20467-s006.xlsx-c5_go_v2023_2_Hs_symbols-Unnamed_1885
Genes (6): ZNF799, ZNF827, TUBB, WAS, USP17L4, XRCC5

Column: peerj-13-20467-s006.xlsx-c5_go_v2023_2_Hs_symbols-Unnamed_1886
Genes (6): ZNF8, ZNF836, USP17L5, XRCC6, TUBB1, WDHD1

Column: peerj-13-20467-s006.xlsx-c5_go_v2023_2_Hs_symbols-Unnamed_1888
Genes (6): TUBB2B, WDR33, YEATS4, USP17L7, ZNF841, ZNF800

Column: peerj-13-20467-s006.xlsx-c5_go_v2023_2_Hs_symbols-Unnamed_1889
Genes (6): YY1, TUBB3, USP17L8, ZNF805, WDR4, ZNF845

Column: peerj-13-20467-s006.xlsx-c5_go_v2023_2_Hs_symbols-Unnamed_1890
Genes (6): ZBED1, TUBB4A, USP27X, WDR45, ZNF850, ZNF808

Column: peerj-13-20467-s006.xlsx-c5_go_v2023_2_Hs_symbols-Unnamed_1891
Genes (6): ZNF91, TUBB4B, ZNF81, ZBED2, WDR45B, USP28

Column: peerj-13-20467-s006.xlsx-c5_go_v2023_2_Hs_symbols-Unnamed_1892
Genes (6): ZBED3, ZNF99, USP36, ZNF813, WDR48, TUBB6

Column: peerj-13-20467-s006.xlsx-c5_go_v2023_2_Hs_symbols-Unnamed_1893
Genes (6): ZNHIT1, TUBB8, USP42, ZBED4, ZNF814, WDR59

Column: peerj-13-20467-s006.xlsx-c5_go_v2023_2_Hs_symbols-Unnamed_1894
Genes (6): WDR76, ZP3, ZBED6, TUBB8B, USP47, ZNF816

Column: peerj-13-20467-s006.xlsx-c5_go_v2023_2_Hs_symbols-Unnamed_1895
Genes (5): ZBTB10, USP53, ZPR1, WFS1, TUBD1

Column: peerj-13-20467-s006.xlsx-c5_go_v2023_2_Hs_symbols-Unnamed_1896
Genes (6): UTP11, ZBTB18, ZSCAN21, ZNF821, TUBE1, WIPI1

Column: peerj-13-20467-s006.xlsx-c5_go_v2023_2_Hs_symbols-Unnamed_1897
Genes (6): ZBTB22, ZNF823, ZSWIM8, WIPI2, UXT, TUBG1

Column: peerj-13-20467-s006.xlsx-c5_go_v2023_2_Hs_symbols-Unnamed_1898
Genes (5): WNK1, ZXDA, VCP, TUBG2, ZBTB32

Column: peerj-13-20467-s006.xlsx-c5_go_v2023_2_Hs_symbols-Unnamed_1899
Genes (6): ZBTB33, WNK3, TUFM, ZNF829, VDAC1, ZXDC

Column: peerj-13-20467-s006.xlsx-c5_go_v2023_2_Hs_symbols-Unnamed_1900
Genes (5): ZNF83, VDAC2, TUT1, WNT1, ZBTB34

Column: peerj-13-20467-s006.xlsx-c5_go_v2023_2_Hs_symbols-Unnamed_1902
Genes (5): VEGFA, WNT2B, ZBTB38, TWF2, ZNF835

Column: peerj-13-20467-s006.xlsx-c5_go_v2023_2_Hs_symbols-Unnamed_1903
Genes (5): TWNK, VHL, ZNF836, ZBTB4, WNT4

Column: peerj-13-20467-s006.xlsx-c5_go_v2023_2_Hs_symbols-Unnamed_1904
Genes (5): VIL1, WNT5A, TXK, ZBTB43, ZNF837

Column: peerj-13-20467-s006.xlsx-c5_go_v2023_2_Hs_symbols-Unnamed_1905
Genes (5): WNT7A, ZBTB46, TYK2, VIP, ZNF84

Column: peerj-13-20467-s006.xlsx-c5_go_v2023_2_Hs_symbols-Unnamed_1907
Genes (5): ZNF841, WNT9B, ZBTB5, UBA1, VPS35

Column: peerj-13-20467-s006.xlsx-c5_go_v2023_2_Hs_symbols-Unnamed_1908
Genes (5): UBA2, ZNF844, VPS54, ZBTB7A, WRAP53

Column: peerj-13-20467-s006.xlsx-c5_go_v2023_2_Hs_symbols-Unnamed_1909
Genes (5): WRN, VPS72, UBA3, ZBTB8B, ZNF845

Column: peerj-13-20467-s006.xlsx-c5_go_v2023_2_Hs_symbols-Unnamed_1910
Genes (5): ZNF846, WRNIP1, ZC3H4, UBA5, VSTM2L

Column: peerj-13-20467-s006.xlsx-c5_go_v2023_2_Hs_symbols-Unnamed_1911
Genes (5): ZNF85, UBA6, VTCN1, XAB2, ZC3H6

Column: peerj-13-20467-s006.xlsx-c5_go_v2023_2_Hs_symbols-Unnamed_1912
Genes (5): WDR73, XBP1, UBA7, ZNF850, ZC3H8

Column: peerj-13-20467-s006.xlsx-c5_go_v2023_2_Hs_symbols-Unnamed_1913
Genes (5): ZNF852, UBE2A, ZCWPW1, XDH, WFS1

Column: peerj-13-20467-s006.xlsx-c5_go_v2023_2_Hs_symbols-Unnamed_1914
Genes (5): WNK3, ZEB1, ZNF853, XIAP, UBE2B

Column: peerj-13-20467-s006.xlsx-c5_go_v2023_2_Hs_symbols-Unnamed_1915
Genes (5): ZNF860, XNDC1N, UBE2C, ZEB2, WNT1

Column: peerj-13-20467-s006.xlsx-c5_go_v2023_2_Hs_symbols-Unnamed_1917
Genes (5): WNT11, ZNF865, XPC, ZFHX3, UBE2D2

Column: peerj-13-20467-s006.xlsx-c5_go_v2023_2_Hs_symbols-Unnamed_1918
Genes (5): ZFHX4, XPR1, WNT16, UBE2D3, ZNF875

Column: peerj-13-20467-s006.xlsx-c5_go_v2023_2_Hs_symbols-Unnamed_1920
Genes (5): ZNF878, WNT5A, XRCC2, ZFPM2, UBE2E1

Column: peerj-13-20467-s006.xlsx-c5_go_v2023_2_Hs_symbols-Unnamed_1921
Genes (5): XRCC3, ZFR, WNT7A, ZNF879, UBE2E2

Column: peerj-13-20467-s006.xlsx-c5_go_v2023_2_Hs_symbols-Unnamed_1922
Genes (5): ZFX, WT1, XRCC4, ZNF880, UBE2E3

Column: peerj-13-20467-s006.xlsx-c5_go_v2023_2_Hs_symbols-Unnamed_1923
Genes (5): XRCC5, ZFY, UBE2F, WWOX, ZNF883

Column: peerj-13-20467-s006.xlsx-c5_go_v2023_2_Hs_symbols-Unnamed_1924
Genes (5): UBE2G1, XRCC6, ZGPAT, XAF1, ZNF888

Column: peerj-13-20467-s006.xlsx-c5_go_v2023_2_Hs_symbols-Unnamed_1925
Genes (5): ZNF891, YAP1, ZGRF1, XBP1, UBE2G2

Column: peerj-13-20467-s006.xlsx-c5_go_v2023_2_Hs_symbols-Unnamed_1926
Genes (5): YBX1, XIAP, ZHX1, ZNF892, UBE2H

Column: peerj-13-20467-s006.xlsx-c5_go_v2023_2_Hs_symbols-Unnamed_1927
Genes (5): ZNF90, ZHX2, UBE2I, YBX3, XKR4

Column: peerj-13-20467-s006.xlsx-c5_go_v2023_2_Hs_symbols-Unnamed_1928
Genes (5): ZNF91, YEATS4, UBE2J1, XKR5, ZHX3

Column: peerj-13-20467-s006.xlsx-c5_go_v2023_2_Hs_symbols-Unnamed_1929
Genes (5): UBE2J2, ZNF92, XKR6, ZMIZ2, YJU2

Column: peerj-13-20467-s006.xlsx-c5_go_v2023_2_Hs_symbols-Unnamed_1930
Genes (5): XKR7, ZMYND11, YOD1, ZNF93, UBE2K

Column: peerj-13-20467-s006.xlsx-c5_go_v2023_2_Hs_symbols-Unnamed_1931
Genes (5): UBE2L3, YPEL3, ZMYND8, ZNF98, XKR8

Column: peerj-13-20467-s006.xlsx-c5_go_v2023_2_Hs_symbols-Unnamed_1932
Genes (5): ZNF174, UBE2L5, XKR9, YWHAE, ZNF99

Column: peerj-13-20467-s006.xlsx-c5_go_v2023_2_Hs_symbols-Unnamed_1933
Genes (5): ZSCAN1, UBE2M, XRCC2, YWHAG, ZNF202

Column: peerj-13-20467-s006.xlsx-c5_go_v2023_2_Hs_symbols-Unnamed_1934
Genes (5): UBE2N, ZSCAN10, ZNF207, YWHAZ, YAP1

Column: peerj-13-20467-s006.xlsx-c5_go_v2023_2_Hs_symbols-Unnamed_1935
Genes (5): YARS1, UBE2O, YY1, ZSCAN12, ZNF276

Column: peerj-13-20467-s006.xlsx-c5_go_v2023_2_Hs_symbols-Unnamed_1936
Genes (5): YBX3, UBE2Q1, ZSCAN16, NOAZFP, ZBTB1

Column: peerj-13-20467-s006.xlsx-c5_go_v2023_2_Hs_symbols-Unnamed_1937
Genes (5): ZNF385A, ZBTB38, ZSCAN18, YEATS4, UBE2Q2

Column: peerj-13-20467-s006.xlsx-c5_go_v2023_2_Hs_symbols-Unnamed_1938
Genes (5): ZBTB4, ZSCAN2, ZNF396, YME1L1, UBE2QL1

Column: peerj-13-20467-s006.xlsx-c5_go_v2023_2_Hs_symbols-Unnamed_1939
Genes (5): ZBTB40, UBE2R2, YWHAZ, ZSCAN20, ZNF410

Column: peerj-13-20467-s006.xlsx-c5_go_v2023_2_Hs_symbols-Unnamed_1940
Genes (5): UBE2S, ZSCAN21, ZBTB7A, ZBP1, ZNF446

Column: peerj-13-20467-s006.xlsx-c5_go_v2023_2_Hs_symbols-Unnamed_1941
Genes (5): ZSCAN22, ZNF487, ZBTB7B, UBE2T, ZBTB16

Column: peerj-13-20467-s006.xlsx-c5_go_v2023_2_Hs_symbols-Unnamed_1942
Genes (5): ZC3H12A, ZBTB7A, UBE2U, ZNF580, ZSCAN23

Column: peerj-13-20467-s006.xlsx-c5_go_v2023_2_Hs_symbols-Unnamed_1943
Genes (5): ZCWPW1, UBE2W, ZSCAN25, ZNF618, ZC3H12A

Column: peerj-13-20467-s006.xlsx-c5_go_v2023_2_Hs_symbols-Unnamed_1944
Genes (5): ZSCAN26, ZC3H8, UBE2Z, ZDHHC16, ZNF705A

Column: peerj-13-20467-s006.xlsx-c5_go_v2023_2_Hs_symbols-Unnamed_1945
Genes (5): ZNF711, ZSCAN29, ZFAND1, ZC3HC1, UCK1

Column: peerj-13-20467-s006.xlsx-c5_go_v2023_2_Hs_symbols-Unnamed_1946
Genes (5): ZSCAN30, ZDHHC16, ZNF740, UCK2, ZFP36

Column: peerj-13-20467-s006.xlsx-c5_go_v2023_2_Hs_symbols-Unnamed_1947
Genes (5): ZNF768, ZDHHC3, ZSCAN31, ZFP36L1, UCKL1

Column: peerj-13-20467-s006.xlsx-c5_go_v2023_2_Hs_symbols-Unnamed_1948
Genes (5): ZNF827, ZFYVE1, UCP1, ZSCAN32, ZEB2

Column: peerj-13-20467-s006.xlsx-c5_go_v2023_2_Hs_symbols-Unnamed_1949
Genes (5): ZFYVE26, ZSCAN4, ZFAND6, UGDH, ZNF830

Column: peerj-13-20467-s006.xlsx-c5_go_v2023_2_Hs_symbols-Unnamed_1950
Genes (5): ZFP36, ZGRF1, UHMK1, ZNHIT1, ZSCAN5A

Column: peerj-13-20467-s006.xlsx-c5_go_v2023_2_Hs_symbols-Unnamed_1951
Genes (5): ZRANB3, ZFP36L1, ZKSCAN3, ZSCAN5B, ULK1

Column: peerj-13-20467-s006.xlsx-c5_go_v2023_2_Hs_symbols-Unnamed_1954
Genes (5): ZW10, ZMPSTE24, ZMYND11, ULK4, ZSCAN9

Column: peerj-13-20467-s006.xlsx-c5_go_v2023_2_Hs_symbols-Unnamed_1955
Genes (5): UPF1, ZWILCH, ZNF16, ZMYND11, ZXDA

Column: peerj-13-20467-s006.xlsx-c5_go_v2023_2_Hs_symbols-Unnamed_1956
Genes (5): ZWINT, ZXDB, ZMYND8, ZNF205, UPRT

Column: peerj-13-20467-s006.xlsx-c5_go_v2023_2_Hs_symbols-Unnamed_1957
Genes (5): ZZZ3, ZXDC, ZNF277, URGCP, ZNF212

Column: peerj-13-20467-s007.xlsx-c2_cp_kegg_v2023_1_Hs_symbols-Unnamed_2
Genes (122): SRD5A3, HES5, ACSS2, JMJD7-PLA2G4B, RPE, CARS2, AACS, PIK3R5, CSNK1A1L, ATP6V1G1, PAX8, GGPS1, HS3ST5, ADCY9, STX12, CXCL10, ACP4, METTL6, CASP9, CYP46A1, MLH3, UNC5B, GGT7, NPAS2, NEIL2, GCK, ALDH1A3, SUV39H2, CALM2, ACO1, HRAS, ENPP2, FCGR1A, E2F1, JUN, LSM5, CACNA2D1, SRM, SOAT1, PIGP, CPT1A, ABCA7, ACOT4, AMD1, DSE, GRM5, ENPP3, MNX1, SLC25A10, NCAM2, MPI, TFDP1, PLCB2, CASP10, CHST2, PSMD11, TSC2, GALNT4, SOS2, TUBA1A, RPE65, LNPEP, XDH, HLA-DOA, CCL26, QDPR, HHIP, PLA2G15, IDH3B, SULT1E1, PDHB, RPL35, MTHFD2, ST6GALNAC4, NT5C2, GP1BA, CDH5, CDC16, ZAP70, NAA80, DNA2, XRCC4, HS3ST3A1, EFTUD2, PPCS, CYP2E1, CNDP1, POLR2G, F2, CD80, CYP2F1, GAL3ST1, AFDN, EPHX2, RAD54L, CA5A, PATJ, GLUD2, B3GNT4, TRIP6, ATG4A, SRPRA, AOX1, MNAT1, PTGFR, NMNAT1, MBOAT2, A4GALT, BRK1, MAOB, ALG13, TBPL2, F2R, PEMT, HLA-DRB4, ENGASE, TAS2R60, UQCR10, SLC27A5, STAT3, UGT1A10, ALAS1

Column: peerj-13-20467-s007.xlsx-c2_cp_kegg_v2023_1_Hs_symbols-Unnamed_3
Genes (140): AASDHPPT, PSMD12, PMM2, COX10, ALDH1B1, CALD1, STAT4, LSS, MRE11, POLR2G, KIR2DL1, ADCY6, DTX3, GLUD2, PCK2, CYP2E1, CACNB1, GCK, ULK3, B3GNT2, HHIP, PIGW, B4GAT1, ST6GALNAC3, NEUROG3, KLHL13, SFN, ACE2, GALK1, MEF2C, NT5C2, PDSS1, UQCR10, GRM5, B3GALT6, AZIN2, SLC27A4, CDC7, CSAD, AKR1C4, EGR1, ADCY8, PLXNB2, NOG, STX2, LRP5, CD80, SORBS1, HLA-DOA, GLB1, LSM5, GRM4, CHUK, NAE1, HPSE, GGT1, FN1, F2R, SOS2, PAFAH1B1, CYP3A5, CPT1C, MAOA, HLA-DOB, TNFSF13, GALNT15, FRS2, SGPP2, MAOB, CALM1, FZD1, TNF, PLA2G15, SPHK1, PDIA4, SLC27A5, SRM, ALAS2, TECR, XDH, VARS2, ALDH3B1, HRAS, GPAM, MPG, JAM3, DLST, UGT1A8, RAF1, EPN3, E2F1, POLE4, HLA-DRB5, PAPSS1, PLA2G6, GP1BB, IGF1, CASP8, POLR2H, TNFSF10, CA5B, POLD1, B3GALT5, CD86, GART, CALM2, DOLPP1, COL6A2, RPIA, ECHS1, PLCB2, PTGFR, RPL23, MPHOSPH6, TAF1L, MAX, PLCB1, NOTCH4, NDUFA5, ENPP3, ABCG4, CASP9, STAT3, ALPP, IMMP1L, PTGER2, EXT2, ZAP70, PRKCA, DARS2, TNFRSF13C, GFPT2, GLYCTK, PDHB, XRCC3, AP3B2, ELK1, CD4, AHCY, PER3

Column: peerj-13-20467-s007.xlsx-c2_cp_kegg_v2023_1_Hs_symbols-Unnamed_4
Genes (152): RPN1, GCK, PER2, CYP2J2, NR3C2, KRT18, PRKCB, IQSEC1, ABCD1, CXCL10, CD80, CDC45, ENPP1, ADCY9, ST6GALNAC6, CASP8, TAF2, HLA-DOB, ATP6V1G1, GLA, ELK1, WAS, MALT1, COL6A3, RAD51B, SF3A1, IARS2, CCDC6, PTCH2, STAT1, ITGAL, PGM2, RYR1, PAK3, ABAT, NOTCH3, DLST, VAMP5, PTGER1, SMUG1, ADCY8, PPP3R2, CHPF, POLE3, CA6, HLA-DRB5, COXFA4, ME3, GSTP1, RPS6KA6, BST1, RAF1, PCK2, ECHS1, GLUD2, AKR1C4, RARS1, PLA2G2E, SFN, MTHFD2, FGF9, B3GNT2, BAAT, GGA1, AFDN, HGF, UGT2B28, COX8A, POLR2H, PLPP3, TNF, IDO2, VWF, PLCB2, ELK4, EPO, TYMS, NOTCH4, GFPT2, RPL3, UGT1A7, DYNLL2, PIAS3, CAT, UGT1A10, ACADS, ALOX5, ALDH3B2, MAPK8, REN, HPD, HMGCS2, POLR2E, HPSE2, LTA, PTPN11, ALPG, NCAM1, HLA-DOA, ADI1, CYP3A5, ALDH9A1, BUD23, MANBA, GLB1, STAT3, CALM2, BECN1, MTREX, CDH3, SQLE, AGXT2, GPD1, PPARGC1A, LRP6, GGT5, ALDH1B1, ST3GAL6, LIPG, SULT1A4, CACNB2, GLYCTK, ENPP3, SOS2, NDUFA5, PGK2, PANK3, IFNA5, TFG, TYR, CHUK, TNFRSF13C, OR11H4, ERCC4, GALNTL5, CD86, CALM1, PMM1, APC2, H2BC26, POLL, E2F1, PIGM, EXT1, INPP1, ENAH, SORBS1, MAOA, MLH1, PIP4K2B, RPE, KLRC3

Column: peerj-13-20467-s007.xlsx-c2_cp_kegg_v2023_1_Hs_symbols-Unnamed_5
Genes (148): PRIM1, PLCB1, CPS1, NDST3, GALNT6, SRP9, IGF1, IFNA4, ANPEP, CACNB2, SNAI2, CHST1, POLR2E, ACADL, CASP7, EGFR, ADCY6, ADCY8, AOX1, GDF7, UQCR10, UPB1, CREB3L1, KLRD1, RAF1, PARVA, WAS, PTPN11, PIGN, DTX3L, NLGN3, PPP3CC, FBP2, UBA6, PTGER4, DYNC1LI2, UGT1A6, AMY2B, BIRC5, EBP, B4GALNT1, GLB1, DHFR, SARS1, SULT1A3, TSC2, GAS1, HLA-DOB, TNF, CD86, NOTCH2, PPARGC1A, TFG, CSNK1D, CHUK, CA12, GRHPR, ALG14, CYP4A11, NBN, ACADS, HHEX, HGF, KNG1, GSTT2, TAB3, ALAS2, ALDH3A2, FTCD, HLA-DOA, DIAPH1, ZBTB16, ELOVL5, MAOB, ACP6, GALK1, COXFA4, GALC, ENPP1, FZD4, PGLS, GLS2, CALM1, PLA2G10, ABCC12, DGKZ, CYP3A4, HSD3B2, CALM2, STAT1, CD28, TXK, SLC11A1, GOSR2, HNRNPA1L2, PSMD13, ELK1, IFNA5, LPCAT1, STAT2, OR52W1, CS, ACADSB, RPL3L, ALDH9A1, CCL3L1, EPHX1, PATL1, IDI2, WASF2, SEPHS1, TAF4, IQSEC3, POLM, GP1BB, ENPP3, GGT1, GALE, GPD1L, B4GALT1, PGK1, IKBKG, IPMK, PRKCA, PRKCB, XRCC1, YBX3, ALDH1B1, MAN2B1, PPP3R2, MTOR, IL9R, POLR2F, GADD45B, AHCY, CYP7B1, POLE3, POLD2, PPCDC, PDHA1, XYLT1, UGT1A7, PTGER1, CACNB3, FUT9, NDUFA5, CA2, MVK

Column: peerj-13-20467-s007.xlsx-c2_cp_kegg_v2023_1_Hs_symbols-Unnamed_6
Genes (156): POLR2E, PRKCB, HLA-DOB, CDH4, SNAP29, ADCY6, PLCD1, FGF8, CYP51A1, IGF1, F2R, PLA2G6, CACNB4, PLA2G3, PPP3R2, PLA2G2A, CYP2J2, MACROH2A1, XYLT1, GSTT1, PTGER3, STAT1, CYP3A4, FZD6, HMGCS1, POLR2F, IGF1R, JUND, AKR1C4, PDPK1, AOC2, SF3B2, ITGAL, GLS2, ABCA1, TRIM25, CALCRL, PRKCA, PLCB1, CALM1, NCOA4, PPP2R2D, GALE, CLDN1, FN1, PRIM2, CHSY3, MAOA, AASDH, DGKE, IFNA2, UQCR10, MAFA, GGT1, RPS6KA6, B4GALT1, AGXT2, GRK3, SGMS2, ST3GAL2, POLE4, IFNA4, DNMT1, ABAT, CHUK, NOTCH1, OR5AU1, VAMP2, PIGS, GBA1, ACADSB, PPP3R1, MAN1B1, RAF1, MAP2K4, UGT2B28, GSTP1, TAF7L, PIAS3, PSMB11, WNT3A, TNFSF12, HADHA, PTPN11, PDHA1, PRPS2, GUSB, KLRC1, CMA1, PFKM, LAMA1, ALDH1B1, CRY1, LPGAT1, BST1, APC2, SLC12A2, GGH, HGF, POLR1C, CD33, UBE2L6, CS, GLB1, FGB, CYP4A11, IL2RG, ALDH3A2, SRP14, CD28, COXFA4, RPL31, PDHA2, EGFR, CCL3L1, UGT1A6, ERCC3, CA7, EIF4B, ENPP1, RAD52, PPT1, NPY, PAPSS2, HLA-DRB3, NOTCH3, VARS2, CD80, SFRP2, UGT1A8, COL5A2, INHBB, NHEJ1, HES1, GALNT5, CACNB3, CA4, RFC1, FZD1, ARG1, EXOSC4, CAT, CXCL1, DBF4, ALDH1L1, CYP3A5, ELOVL6, GAD1, ALDH2, SSH2, B3GNT5, PDHB, TLR9, CDKN2A, PPP3CC, RFK

Column: peerj-13-20467-s007.xlsx-c2_cp_kegg_v2023_1_Hs_symbols-Unnamed_7
Genes (159): LEF1, CDK1, RFXAP, AANAT, PLA2G4A, ACADL, BIRC5, ITGAM, DCTN6, ABAT, CD80, RRAS2, NDUFA5, SFRP1, IGF1, NUDT19, VAV1, H3Y2, PCK1, RHOA, RIPK2, JMJD7-PLA2G4B, MFSD8, PPA2, MAGI2, MSH2, RAF1, HMGB1, MAOA, CHST11, LIG4, FXYD4, POLR2F, PLCB3, UGT2B28, GMDS, FUT9, FBP2, PTCH2, SOCS1, B3GNT7, INHBC, PRKX, PNPT1, ELK1, ZIC2, MTHFS, CACNG1, ALG3, FGF7, POLR1D, PPP3R2, DGKD, ALDH2, ARHGEF6, XYLT2, CCL3, HSD3B1, GSTT2, GMPS, TAF1, EIF4E, PAK4, SEPHS2, ACADM, ADCY9, MALT1, COL6A1, GGT1, CALCRL, FZD4, ACP3, KLRC2, PRKCB, IFNA2, TYK2, GSTZ1, RARA, BIRC3, TAS2R42, CD86, GPAM, GAD1, SEC61B, PRKCA, HGF, PIGF, RARB, VNN2, BAAT, TNF, PDHA1, YARS2, LARS1, GBGT1, TNN, METTL6, CXCL1, IFNA5, GLUD2, PLAT, CALM1, PRKAR2B, DHCR7, POLR2I, NEU4, ARG2, POLD4, HPD, PRPF19, TAP2, KRAS, AKR1B10, MVK, PGM2, MAFA, RAD51D, PSMA1, GADD45B, ENPP6, CTSA, UGT1A7, RPL4, IL3, CCL2, GBA1, ERCC6, GCH1, HLA-DRB3, HSD17B4, ST6GALNAC5, NDUFS7, TNFRSF8, HYAL3, STX7, ADCY7, GRK3, PPP3CC, GRK2, GALNT16, TUBB4A, SDS, ANAPC1, BTC, NNT, ALDH1B1, ACOT2, COX7C, TYR, NOTCH2, PTGIR, SHC1, PMM2, RPS6KA6, NOTCH1, RDH8, BHLHE41, HAO1, PPP3R1

Column: peerj-13-20467-s007.xlsx-c2_cp_kegg_v2023_1_Hs_symbols-Unnamed_8
Genes (159): UPP2, CD86, PLA2G5, STAT1, COMP, IL21R, STX6, CA2, SEC63, MBOAT2, EGF, ADCY5, PPARGC1A, PDHA1, ADCY6, GALNTL6, PSMD4, PIAS3, ALAD, ACAT2, TAF9B, LALBA, VNN1, RFC3, WASF1, CYP27B1, ATP5MF, SNRNP27, ADSS2, ITGA11, CD80, CREB3L4, CALM1, FPGS, PGM2, PFKM, RARB, B3GAT1, ACADM, HERC1, FCER1G, C6, PAK2, MDH2, GLS2, TAS1R2, SULT1A1, MYD88, B4GALT1, PDHA2, IGF1, ST3GAL1, KRAS, NLGN1, FEN1, CCL5, ST3GAL2, EP300, CREBBP, CYP2C18, SLC33A1, GLUD1, PAX6, NGEF, IFNA5, MMP2, LARS2, FZD6, LPCAT4, WNT9B, AOX1, PLA2G3, GNB4, PML, LEF1, CTSZ, SHC1, POLE3, ALDH3A1, RFC4, FLAD1, APOA2, IFNA4, TNF, CTNNB1, PFKFB4, SCP2, PMVK, ADRB3, MAP2K4, H2AC1, MAP3K20, NEU2, YOD1, POLR2J, RRM2B, SERPIND1, METTL2B, GP9, ALDH2, RFXAP, ABCA6, HGD, CARD11, BAD, BHLHE40, PPP3CC, ENPP1, COMT, TUBB4B, EXOSC2, AOC2, PTGER3, CACNB3, FN1, ITGA4, MT-CYB, LAMA1, EIF4EBP1, XRCC2, GSTT1, MTFMT, EHHADH, TAP2, ALS2, CTSG, RPL5, SLC2A4, TNFSF10, PLCB4, CYP3A4, DHRS3, ITGA9, SPHK2, CHST14, GNS, TACR3, PRKCB, CD28, DGKH, TRDMT1, CACNB4, GOT2, TP73, OR2M2, FZD7, GAD2, GABARAPL1, UGT1A5, FUT7, UXS1, PPP1R14A, PPP3R1, PRKCA, ERCC5, PALS1, DPM2, GADD45B, WARS1

Column: peerj-13-20467-s007.xlsx-c2_cp_kegg_v2023_1_Hs_symbols-Unnamed_9
Genes (164): BIRC3, VWF, GSTZ1, ST3GAL5, IFNA4, PRKCA, B3GAT1, H2AC7, CCL11, FXYD2, CTBP2, SIPA1, SH2D2A, OR2M7, MGAT5, FGF6, AARS1, ADCY6, HES1, MBL2, GALNT13, WARS1, DHCR24, MBOAT7, CD28, UGT1A6, POMP, POLR3D, GGT6, SLK, PPP3R1, PFKL, JMJD7-PLA2G4B, SULT2B1, PTGIR, EIF4G3, TUBB3, MDM2, RFC5, CPS1, NR1D1, PLA2G2E, POLD4, FUT2, ITGAM, SRPRB, STX1A, STMN1, PRKAG2, SLC2A1, MTOR, ROCK1, MBOAT1, NEU1, TJP2, AKR1C3, INHBA, ATP2A1, SKIC2, AOC2, SMS, CREBBP, THOP1, PIGQ, RAD51, ACADM, PPP3R2, FZD8, MSH6, PFKM, HNRNPA3, ADSL, PLA2G4B, GSTP1, ITGA9, PLCB3, DNMT3A, MAP3K5, MIOX, FZD7, ATG12, CALM1, FN1, CACNB4, YOD1, RCHY1, LEF1, FMN2, BUD23, HEMK1, CDKN1A, HPRT1, TNFSF10, SEMA4C, TYR, AKR1D1, CCL4, ERBB2, AMT, NEU2, GTF2A1L, DNTT, CYP2C18, TUBA1A, RFC2, JUP, WNT9A, CRYL1, MT-CO2, PANK1, PLOD2, NDUFS7, RICTOR, BAD, GLS, HYAL4, CD86, AQP4, ALDH2, PGM2, PEX16, FUT6, VARS1, NDST1, VANGL1, ACAT2, CYP1A2, TAP1, RFX5, PDHA2, ELOVL2, XDH, CCL5, B4GALT3, POLE3, TAS1R1, PLA2G3, METTL6, XIAP, CCL3, GATM, PMM1, ACAT1, GTF2H5, IFNA2, CD38, CACNG8, ALDH1B1, UGT1A5, MDH1, SPR, RPL32, TJP3, COXFA4, SLC2A2, PLA2G4E, SPDYA, NAGPA, PLA2G12B, CCL2, CD36, ADRB2, UGDH, SH2D1B

Column: peerj-13-20467-s007.xlsx-c2_cp_kegg_v2023_1_Hs_symbols-Unnamed_10
Genes (167): MAP2K2, MTMR7, CRY2, MT-CYB, PPP3CC, LEF1, ALDH3A1, IFNA2, STX11, C5, PAK4, MTMR6, PFKL, ALPL, CA3, FADS1, CD28, ST3GAL1, TSHR, BCAT1, ETV7, BAD, KDELR3, RPA1, EPN2, ALOX15, PRKX, PIGH, PSMD6, OR2T33, CD34, PDHA2, PTK2, CPOX, ADRB3, PTGIS, HSPG2, PLOD1, CHAT, CDO1, IFNA5, PRKCG, MTHFD2L, FCER1G, CD8A, ITGA4, ATP5PO, MYH13, ACAT2, SRP19, ADH1B, HAO2, ELK1, ASL, RPN2, MSH3, PANK4, RPS10, DNMT3B, FGF5, CCS, MAP2K4, FDPS, ABCA5, CALM1, HLA-G, FUT1, POLD4, BHLHA15, IFNA1, TYMP, PIKFYVE, AGT, IFNG, PLPP3, THBS4, HSD17B7, SOCS5, NT5M, PLCB4, MBD4, RYR2, ACTN4, ALDH1B1, ITGAL, STON1, SUOX, GSTT2, MGAM, TPI1, TNF, XIAP, H2AC25, INS, TRPM5, RPS6KA5, F3, KLRD1, RHOA, GLCE, IGF2R, SLC2A1, FARSA, CREB3L1, CHSY1, PML, IGF1, MIOX, CTBP1, FADS2, LDHC, POLR1D, PPP3R1, MTOR, IDO1, HAL, LSM6, NOTCH1, CACNG1, CYP3A4, FUT5, XRCC5, ROCK1, UGDH, HYAL1, TALDO1, SEMA4A, BLM, AMDHD2, RAF1, LRP2, FBP1, GCNT3, GRK3, PGD, CCND1, PLA2G4B, FUCA1, ACOX2, CCL2, PLA2G3, PPP3R2, MDH1, XRN2, GK, GGT6, EPX, CDA, TYMS, GLUD1, ALDH2, OXTR, ZMAT3, PLA2G6, NOD1, HSD17B10, POLR2I, CYP4A11, CYP2C18, TNFSF8, SDS, ABL1, RRAS2, ST3GAL2, PRKCA, JMJD7-PLA2G4B, BIRC3

Column: peerj-13-20467-s007.xlsx-c2_cp_kegg_v2023_1_Hs_symbols-Unnamed_11
Genes (170): MTOR, PLXNC1, BCAT2, HERC2, ASIC2, MAP3K5, LCMT2, PLA2G2F, TPI1, CHST11, EME1, FZD9, MS4A2, CD8B, SMC1B, CYP2D6, PIWIL3, KLRC1, BRAF, MAP2K2, FUT4, PTPN6, COMP, ERBB2, RPS6KA6, PLA2G6, UPB1, UGDH, ERCC2, EIF2AK3, CKMT1A, IGFBP3, ACAT1, COMT, VEGFA, ST3GAL1, RAD50, RYR2, GYS1, TMLHE, ICAM1, MYL7, NEU1, ADH1C, TSHB, MTMR6, INPP5A, CD36, PDGFD, TNFSF9, ATP6V0A1, PLCB4, FAR2, GSTT1, AGTR1, CD274, H2AC8, GLS, TNF, PSMD7, IGF1, FADS2, ATG12, IFNG, SCNN1G, F5, UGT2A1, AOC3, FH, EXOSC5, CREBBP, ACSS1, ADO, IFNA1, MAPK9, BLVRA, ADRB2, PPP3R1, HARS1, GUSB, CAT, ABCB8, HNMT, MAP3K20, TXNRD1, CHPT1, STAMBP, ALDH7A1, USP39, SLC38A3, NADSYN1, MMP2, OR4F5, POLA1, CTTN, VASP, DHFR, PTS, FZD1, ADCY7, TKT, RIPK1, POLD4, HIBCH, HAGH, POLR3K, CYP7A1, PDSS2, NRG1, MGAM, RPL34, PRKCB, ACAT2, TNN, PLA2G4E, BPNT1, STT3A, GSTO1, MT-CO1, PLA2G10, JUP, RHOA, POLR2J, MSMO1, HEXB, LPCAT1, IL23A, CSNK1E, SOCS2, PIGO, HS3ST3B1, CA4, MCEE, PPP3R2, STX16, SPHK1, ICOS, MYD88, APOA1, IFNA4, ARSG, HK2, GRK2, XIAP, LDHC, HNF1B, GALNT10, ALOX12B, CCL4, FUCA2, HYAL2, HSD3B7, CSNK1G1, DGAT2, FCER1G, SRP54, NUMB, TNFSF13, CEBPA, ADAM17, GNPDA2, PGP, IGF1R, TBP, B4GALT2, IL1B, CALM1, OGG1, RAB11A, PGF
